Paper: PMC13772738
Source: Rummagene, which extracts columns of genes from supplementary tables. Genes are given as human symbols even where the study used another organism, and not in the table's order.

Column: CNS-32-e71270-s001.xlsx-Supplementary_Table_S1-Unnamed_1
Genes (336): ZNF45 MSRA SHLD2 MRPL43 OARD1 TMEM225B ZMYND12 DNAJC4 ACTR1B DDHD1 TMEM106B HSD17B1 TBKBP1 GPC2 MAPK3 PYDC1 ZNF180 MTCH2 HEXB HHAT LRRN2 VPS53 LANCL2 PLCB3 EIF2B5 PSMC3IP MEIOC DCLK3 APOC4 ULBP2 LIME1 BLMH ABCA7 WDR12 AGFG2 MPDU1 OSGIN2 AZGP1 GPRC5B SKA2 SFI1 MYO15A LACTB METTL16 RPA1 LAG3 PGAP6 LAMTOR4 ARL17A CNPY4 BLTP3A NDUFS2 PLEKHF2 KMT5A ACSS2 CHRNE TNC AXIN1 KCNIP3 STYX TMEM259 TSNARE1 THUMPD3 MAPRE1 SLC4A8 RBBP5 RITA1 TBC1D9B GAL3ST4 POLR2E NUP43 ZNF143 RNF141 NAGLU INTS8 SERPINB1 KCNAB3 ALKBH5 ERC2 THOC5 EIF2AK1 EARS2 MAP1LC3A TRIP6 LLGL1 ORAI3 FSHR KCTD13 XPNPEP3 KCNN4 FOXP4 GAS2L1 GNGT2 ASB14 POLR1G ZNF296 ICA1L CASC3 TGFB1I1 SLC16A9 NPIPB12 TMEM126B PRKRIP1 LIMS1 SEPTIN1 KNOP1 STX4 TREM2 GEMIN7 EFCAB5 LRRFIP2 B4GALT2 GRN RASGRP3 CASP1 MCU FAM180B AP4M1 DNAH11 DHRS4L2 CNIH4 ANXA11 NUSAP1 PMS2 PLK1 PRSS36 DYDC2 SLC39A13 AURKA CBY1 ZNF575 TMEM219 EXOC3L2 SLC26A1 UFSP1 NDUFAF1 GIGYF1 TSPAN14 FCER1G ITGAM TDRD12 MCM7 GSS PCGF3 NTRK1 SNX31 CRHR1 CAB39L SCNN1G STAG3 RNF185 ACOT1 ATP8B3 SULT1C4 NSRP1 TRIM4 CPLX1 VKORC1 ZSCAN21 NDUFS3 ARHGAP27 ABRA SLC12A9 DDX6 NPIPA2 HSD3B7 RPRML CCDC88B LYSMD4 MTMR4 GAN LRRC37A DIAPH1 RPS6KA4 PIK3IP1 PNPLA6 PPOX CCR5 CDK10 HACD4 ZNF404 TCAP KLC3 NHLH2 TAOK2 LYPD5 F2RL2 GINM1 PVR ATP6V0A1 PERM1 SPAG9 STX1B C1QTNF4 ZIC4 IL34 INO80E WDR18 SLC25A16 DHRS4 TUBG2 CARF DNA2 CTSH GCAT ZNF227 GALNT6 FMNL1 MRPL28 CIMIP5 BOLA2 MDFI ATP5MF SLC35G2 EPHX2 LRCH4 SLX1B RETREG3 TRANK1 ASPHD1 SUPT4H1 BIN1 TMEM102 SH2D4B PLD2 ACMSD RAB8B LRRC37A2 SPPL2C ZNF646 FRAT2 TUNAR CCNT2 GTF2H1 TRAM1 SIRPB1 SIRPG PLA2G5 CHRNA2 USP6NL CARD16 LYRM7 TEX14 LATS1 EZH1 APOC2 TBX6 COG7 CD2AP CANX NME8 NECTIN2 TIPE3 HBZ PVRIG FAM241A SPON2 SPACDR SETD9 PPP1R37 DCTN5 TRIM72 NDUFAF6 CPO BRINP2 ACE HSD17B7 PPP1R14B PTPA GNB2 DCTPP1 TIFA SCIMP RGS11 TSC22D4 MCF2L SBNO1 TMEM81 ZNF283 IGIP EXOC2 USP40 SRA1 ZNF235 ARRB2 SYS1 CFAP119 PLEKHA1 TRAF3 YPEL3 SMCR8 SETD1A ILRUN MTHFSD HIKESHI ZNF232 TNKS SNX32 IL20RB FAM227A GDPD3 GOSR1 PLEKHM1 CLEC18B STX6 PABPC1 BAZ2B MRPL1 NKAIN2 SIGLEC11 PCMTD2 EGFR JAZF1 MAPT SEL1L3 NCOA7 TMEM163 BPTF GGA2 RSPO4 CR1 RNF40 XRCC3 KAT8 CEACAM19 ZNF229 ZKSCAN1 PGAP3 HDC SPATA33 ARL17B LIMK2 KIF26A ZFP69B AKT3 WNT3
